Paper: PMC4905783
Gene lists read by software from the paper's tables and supplementary files (Rummagene). Names were converted to human gene symbols, whatever the organism studied; row order is not kept.

Column: v1.xml-Table_2-Unnamed_3
Genes (7): CLEC16A, HLA-DRB5, IPMK, PTK2B, SSBP4, SYMPK, YDJC
